Paper: PMC2746910
Gene lists read by software from the paper's tables and supplementary files (Rummagene). Names were converted to human gene symbols, whatever the organism studied; row order is not kept.

Column: v1.xml-Table_1-Antibody
Genes (5): YBX3, CNP, MPDZ, GJC2, TJP1
